Paper: PMC9886283 (part 38 of 238)
Gene lists read by software from the paper's tables and supplementary files (Rummagene). Names were converted to human gene symbols, whatever the organism studied; row order is not kept.

Column: Table1.XLSX-target_module_up_symbol-Unnamed_213
Caption: Click here for additional data file
Genes (2456): AADAC AAK1 AAMDC AATF ABCA7 ABCC5 ABCC8 ABCE1 ABHD17B ABHD4 ABHD6 ACAA1 ACAD10 ACBD3 ACKR3 ACLY ACOT11 ACOT8 ACOT9 ACP3 ACP5 ACTMAP ACTN3 ACTR10 ACTR1A ACVR1 ACVRL1 ADA ADA2 ADAM11 ADAM30 ADAMTS6 ADAMTSL4 ADARB2 ADAT1 ADCY3 ADD2 ADGRE5 ADGRG1 ADGRL4 ADIPOR1 ADISSP ADTRP AFAP1 AFG3L2 AFTPH AGAP2 AGBL2 AGFG1 AGFG2 AGGF1 AGL AGPS AGR2 AGTPBP1 AIMP2 AIP AIRIM AKAP5 AKAP7 AKAP8 ALDH4A1 ALDOC ALG13 ALG3 ALG6 ALKBH1 ALOXE3 AMD1 AMDHD2 AMFR ANGPTL2 ANKRA2 ANKRD11 ANKRD12 ANKRD28 ANKRD46 ANO2 ANOS1 ANXA7 ANXA9 AOAH AP3B2 AP3S1 AP5Z1 APBB1 APBB3 APH1B APLP2 APOBEC2 APOL6 APOO APRT AQP7 ARC ARCN1 ARF5 ARFGAP2 ARFGEF2 ARGLU1 ARHGAP12 ARHGAP19 ARHGAP29 ARHGAP33 ARHGEF10 ARHGEF16 ARHGEF6 ARHGEF7 ARHGEF9 ARID5B ARK2N ARL2 ARL4C ARL6IP1 ARL6IP5 ARL8B ARMC9 ARMCX4 ARMCX5 ARMCX6 ARNT2 ARPC1A ARPC1B ARPC5 ASAH1 ASCC1 ASF1B ASGR1 ASNS ASNSD1 ASPM ASXL1 ATAD2 ATAD5 ATF1 ATF3 ATF4 ATF5 ATG13 ATG2A ATG4B ATG7 ATG9A ATIC ATM ATOSB ATP11B ATP2B2 ATP5F1A ATP5F1D ATP5MC1 ATP5MC2 ATP5MJ ATP6AP2 ATP6V1D ATP6V1E1 ATP7A ATR AURKA AVL9 AVPI1 AVPR1A AXIN1 B3GAT3 B3GNT3 B4GALT2 B4GAT1 B9D1 BAD BAMBI BANK1 BAZ2A BBC3 BBS9 BCAN BCAP31 BCAS1 BCAS3 BCHE BCL10 BCL2 BCL7A BCL9 BCLAF1 BCR BECN1 BEST1 BET1L BHLHE41 BIN1 BIRC2 BIRC5 BLCAP BLK BLM BLMH BLVRB BMI1 BMP2 BMPR2 BNC1 BORA BPTF BRAP BRD8 BRD9 BRSK2 BRWD1 BSN BST2 BTD BTG2 BUB1B BUB3 BYSL BZW1 C10orf88 C11orf58 C11orf68 C14orf132 C19orf53 C1QTNF1 C1S C1orf21 C1orf35 C21orf91 C2CD2 C2CD2L C2CD3 C2orf68 C3orf52 C5 C9orf78 CA14 CA2 CA4 CA5B CA6 CA8 CAB39L CABP1 CACNB1 CACNB4 CACNG2 CACYBP CAD CALB1 CALCOCO1 CALY CAND1 CAP1 CAPN11 CAPN3 CAPN5 CAPNS1 CAPRIN1 CAPRIN2 CARD10 CARD14 CARS1 CASP1 CASP10 CASP2 CASQ1 CASS4 CAVIN1 CBLL1 CBX6 CBX7 CCDC15 CCDC177 CCDC22 CCDC28A CCDC57 CCDC9 CCHCR1 CCK CCL11 CCL2 CCN2 CCNA1 CCNB1IP1 CCND1 CCNF CCNG1 CCNJL CCP110 CCR4 CCS CCT3 CCT4 CCT7 CCT8 CD151 CD164 CD180 CD28 CD2AP CD2BP2 CD300C CD44 CD58 CD59 CD7 CD79B CDADC1 CDC123 CDC20 CDC25B CDC34 CDC42 CDC42BPA CDC42BPB CDCA3 CDCA4 CDH11 CDIP1 CDIPT CDK1 CDK14 CDK2 CDK2AP1 CDK5RAP1 CDK5RAP2 CDK6 CDK7 CDKL2 CDKL3 CDKN3 CDS2 CEBPD CEBPZ CELF3 CEMIP2 CENPF CENPI CEP162 CEP295 CEP350 CEP68 CEP70 CERT1 CES1 CES2 CFAP410 CFAP46 CFAP69 CFB CFLAR CGGBP1 CHD1 CHD4 CHD5 CHEK1 CHFR CHKB CHM CHMP6 CHN1 CHPF CHPT1 CHRNA10 CHST2 CHSY1 CHTOP CHUK CIAO3 CIAPIN1 CIITA CKAP5 CKS1B CKS2 CLCN2 CLCN7 CLDN15 CLDN5 CLDND1 CLEC5A CLEC7A CLIP4 CLTCL1 CMA1 CMC2 CNGA1 CNKSR2 CNOT7 CNPY2 CNPY3 COA1 COIL COL14A1 COL15A1 COL3A1 COL4A6 COL5A3 COLEC12 COLQ COMMD4 COPE COQ8A CORO1B CORO2A CORT COX15 COX6A1 CPNE6 CPQ CPSF7 CPVL CRBN CREM CRIP1 CRIPT CRK CRYBG2 CRYZ CSDC2 CSE1L CSF2 CSGALNACT1 CSGALNACT2 CSNK1G1 CSRNP2 CSRNP3 CTDP1 CTNNAL1 CTNND1 CTNS CTPS1 CTR9 CTSA CTSD CTSG CUBN CUEDC2 CUL3 CUL4B CUTC CUX1 CXCL2 CXCR4 CYB561 CYB5R1 CYBB CYFIP2 CYP1B1 CYP2D6 CYP3A4 CYP46A1 CYP4F11 CYP51A1 CYP7A1 CYRIA CYTH1 CYTH2 DAP DAP3 DBF4 DBF4B DBT DCK DCP1A DCTN3 DCX DCXR DDB2 DDIT4 DDR1 DDRGK1 DDX1 DDX39A DDX42 DELE1 DENND1A DENND1C DENND2D DEPP1 DGAT1 DGCR8 DGKG DGKI DGKZ DHDDS DHPS DHRS11 DHX16 DHX40 DIMT1 DKK2 DLAT DLG1 DLG3 DLGAP5 DLX5 DMAC2L DNAAF11 DNAH17 DNAJB2 DNAJB9 DNAJC15 DNAJC28 DNAJC8 DNAJC9 DNAL4 DNASE1 DNASE1L1 DNM1 DNM3 DNTTIP2 DOCK4 DOCK9 DOLK DOP1A DOP1B DPEP1 DPF1 DPY19L4 DPYD DRICH1 DSCC1 DTX4 DTYMK DUS1L DUSP2 DUSP4 DUSP5 DUT DYNLL1 DZANK1 E2F2 E2F3 E2F5 EAPP EBLN2 EBNA1BP2 EBP ECD ECH1 ECI2 ECPAS EDC4 EDEM1 EDEM2 EED EEF1A1 EEF1AKMT3 EEF1D EFCAB11 EFNB1 EFR3B EFS EGF EGR1 EHF EIF1 EIF2AK2 EIF2B1 EIF2S2 EIF3B EIF3E EIF3I EIF4A1 EIF4A2 EIF4E EIF5A2 ELK3 ELMO2 ELOB ELOVL6 ELP5 EMC7 EMC8 EMD EMILIN1 EML3 EML4 EMP3 EMSY ENAH ENDOD1 ENDOG ENOSF1 ENOX1 ENTPD3 ENY2 EPAS1 EPB41L4A EPCAM EPHA2 EPHA5 EPHB2 EPHX2 EPN3 EPRS1 EPS15 EPS15L1 ERAL1 ERAP2 ERBB2 ERBB4 ERCC8 ERG28 ERO1A ERO1B ERP44 ESPL1 ESR2 ESYT1 ETF1 ETFB ETFDH ETHE1 ETS1 ETS2 ETV3 ETV7 EVA1B EVI2A EVL EXOC2 EXOSC2 EXOSC4 EXPH5 EZH2 F3 FADD FAF1 FAHD2A FAIM FAIM2 FAM110B FAM111A FAM114A1 FAM120A FAM124B FAM13B FAM149B1 FAM216A FAM53C FANCI FARP1 FAS FASTKD2 FBP1 FBXL4 FBXL7 FBXO28 FBXW4 FBXW7 FCGR2C FDFT1 FEM1B FEN1 FGD2 FGF12 FGF5 FGFR4 FH FHIT FHL2 FHOD3 FIBP FILIP1L FKBP11 FKBP14 FKBP3 FKBP9 FLCN FLNA FLNB FLRT1 FLT1 FMNL1 FMR1 FNDC3B FNTA FOLR2 FOSL1 FOXA1 FOXC1 FOXC2 FOXM1 FOXN1 FOXO3 FOXO4 FRAT1 FRG1 FRMPD1 FRMPD4 FRS2 FRY FSD1 FSTL3 FUS FXR2 FYN FZD5 FZD7 GAB1 GABARAPL1 GABARAPL2 GABBR2 GABRA4 GABRA5 GABRB1 GABRD GAD2 GALC GALNT1 GALNT14 GANAB GAR1 GARRE1 GATA2 GATA3 GATAD1 GATD3 GBE1 GCC2 GCH1 GCHFR GCK GCKR GCLC GCLM GDAP1L1 GDE1 GDPD3 GDPD5 GEMIN2 GFAP GFOD1 GFOD2 GFPT1 GFPT2 GFUS GGCX GINS2 GINS3 GIPC1 GIPC2 GLB1 GLDC GLE1 GLI2 GLRX GLT8D1 GLT8D2 GLYAT GM2A GMDS GNA11 GNA15 GNAI2 GNAL GNAS GNB5 GNG5 GNL3 GNPDA1 GNS GOLGA1 GOLGA7 GOLGB1 GOLPH3 GOLPH3L GP5 GPALPP1 GPATCH2 GPATCH2L GPATCH8 GPBP1L1 GPC1 GPD1 GPD1L GPER1 GPHN GPM6A GPM6B GPR107 GPR132 GPR153 GPR161 GPR22 GPR85 GPRC5A GPX1 GPX3 GRAP2 GRB2 GREM1 GREM2 GRIA3 GRIK1 GRIK5 GRIN1 GRIN2C GRK4 GRM3 GRN GSAP GSPT1 GSS GSTT2 GSTZ1 GTF2B GTF2F2 GTF3C3 GTPBP2 GTPBP4 GTSE1 GUSB GYG1 GYG2 H1-2 H2AC13 H2AC6 H2AZ2 H2BC5 HABP4 HADHA HAGH HAPLN1 HARS1 HARS2 HAS2 HAUS5 HAX1 HBB HBP1 HCCS HCN2 HDAC5 HDAC6 HDAC7 HDGFL3 HEATR3 HECTD3 HEMK2 HERC3 HERC6 HES2 HEXB HEY2 HHAT HIC2 HIF3A HIGD1B HIRA HIRIP3 HIVEP1 HLA-A HLA-C HLA-DRA HLA-DRB1 HMGA2 HMGCL HMGCR HMGN2 HMGXB3 HMMR HMOX1 HNRNPA0 HNRNPDL HNRNPF HNRNPH1 HNRNPL HNRNPM HNRNPR HOMER1 HOOK2 HOPX HOXA11 HOXB3 HOXB9 HOXC11 HOXC6 HOXD3 HP HPCA HPCAL4 HPGDS HPRT1 HPS1 HPSE2 HRC HRH3 HROB HS2ST1 HS3ST1 HS3ST3A1 HSD11B1 HSD11B2 HSD17B8 HSF2 HSP90B1 HSPA14 HSPA4 HSPA5 HSPB3 HSPD1 HSPH1 HTATSF1 HTR1E HTRA2 HUS1 HYAL1 HYAL3 ICAM1 ICAM3 ICE2 ICMT ID2 ID4 IDE IDH3G IDUA IFIH1 IFIT5 IFNGR2 IFRD1 IFT25 IFT38 IFT52 IFT81 IGF2R IGFBP4 IGFBP6 IGSF9B IKBKB IKBKE IKZF3 IL10 IL10RA IL13RA1 IL17RC IL1B IL20RA IL36R IL3RA IL4R IMP4 IMPA2 IMPDH2 INF2 INHBA INPP1 INPP4B INPP5B INSR IQCE IQGAP2 IQSEC1 IQSEC2 IQSEC3 IRF2 IRF2BP1 IRF6 IRF7 IRF9 IRS2 ISCU ISYNA1 ITGA3 ITGA5 ITGB1BP1 ITGB1BP2 ITGB3 ITGB5 ITGB7 ITIH2 ITPKA ITSN2 IVNS1ABP JADE2 JAM2 JAM3 JCAD JMJD4 JMJD6 JPT1 JUN KANK1 KANK2 KANK3 KARS1 KAT2A KAT2B KAT5 KAT6A KATNIP KCNA1 KCNC4 KCNH6 KCNIP2 KCNJ15 KCNJ9 KCNK15 KCNK3 KCNMB3 KCNN1 KCNN3 KCNQ1 KCNS3 KCNV1 KCTD13 KCTD14 KCTD15 KCTD5 KDELR2 KDELR3 KDM4B KDM4C KDM5A KDM7A KDM8 KDR KEAP1 KHDC4 KHDRBS1 KHNYN KIAA0319 KIAA0513 KIAA0753 KIAA1549L KIF17 KIF20A KIF20B KIF21B KIF23 KIF2C KIF5C KIFC1 KIFC3 KIT KLF11 KLF13 KLF6 KLHDC2 KLHDC8A KLHL12 KLHL20 KLHL21 KLHL3 KLHL4 KLHL9 KNOP1 KPNA5 KPNB1 KRIT1 KRT10 KRT16 KRT32 KRT7 KRT76 L2HGDH LAGE3 LAMB2 LAMC2 LAMP1 LAMP2 LAMTOR2 LAMTOR3 LANCL1 LANCL2 LARP6 LATS1 LCOR LDAF1 LDAH LGALS3BP LGMN LHX2 LIAS LIF LIG1 LILRA2 LILRB3 LIMS1 LINS1 LITAF LLGL1 LMAN2 LMBRD1 LMOD1 LONP1 LONRF3 LPAR6 LPCAT3 LPIN1 LPL LPP LRBA LRIG2 LRP10 LRP12 LRP1B LRP5 LRPAP1 LRRC32 LRRC42 LRRC59 LRRC8E LRRK1 LSG1 LSM3 LSM4 LSM5 LSM6 LSP1 LST1 LTBP4 LTF LTN1 LY6G6C LY6H LYRM4 LYZ LZTR1 LZTS1 MAD2L1 MAD2L1BP MADD MAFF MAGED1 MAGED2 MAGEL2 MAK MAK16 MAN2B2 MAP1LC3B MAP2 MAP3K13 MAP3K4 MAP3K7 MAP4K1 MAP4K2 MAPKAPK2 MAPKAPK3 MAPKAPK5 MAPKBP1 MAPRE3 MARCKSL1 MARK1 MAST2 MAU2 MAVS MBD1 MBNL1 MBNL2 MBP MC4R MCCC2 MCF2 MCFD2 MCM2 MCM5 MCM6 MCOLN1 MCOLN3 MCTS1 MCUR1 MDFIC ME1 MEA1 MECOM MED12 MED22 MED23 MED24 MED25 MED28 MED6 MEF2C MEGF8 MELK METRN METTL22 MFAP3 MFAP3L MFF MFN2 MGA MGAT2 MGLL MGMT MGRN1 MGST2 MICAL1 MICALL1 MICB MID2 MIEF1 MIER2 MILR1 MINDY1 MINDY2 MINDY3 MINPP1 MISP MKRN2 MLEC MLLT11 MMACHC MMP1 MMP12 MMP15 MMP24 MMP3 MMRN1 MN1 MNDA MNS1 MNT MOB3B MOCOS MOGS MOK MORF4L2 MPHOSPH6 MPHOSPH9 MPP1 MPPED1 MPPED2 MPST MPZL1 MRFAP1L1 MRPL11 MRPL12 MRPL17 MRPL20 MRPL3 MRPL42 MRPL58 MRPS11 MRPS16 MRPS30 MRPS31 MRPS33 MRPS35 MRTFA MS4A2 MSL2 MSR1 MSRA MSRB2 MST1 MT3 MTCH2 MTCL2 MTHFD1 MTHFD2 MTMR1 MTMR3 MTMR6 MTO1 MTSS1 MUL1 MVK MXD1 MYB MYBL2 MYCBP MYCBP2 MYCT1 MYH7B MYL12B MYL6 MYNN MYO15B MYO16 MYO5A MYOC MYT1 MZB1 MZF1 N4BP2L1 N4BP2L2 NAA15 NAA50 NACAD NACC2 NAGLU NAGPA NALF1 NALF2 NAP1L2 NARS2 NAV3 NBN NBR1 NCAN NCAPG2 NCBP3 NCK2 NCOA3 NCOA6 NCS1 NDC1 NDEL1 NDFIP1 NDOR1 NDST3 NDUFB3 NDUFB5 NECAB3 NECAP1 NEIL1 NELFB NELFCD NEMP1 NET1 NEU1 NEU3 NEUROD2 NEUROD6 NFASC NFATC3 NFATC4 NFE2L1 NFIL3 NFKB2 NFKBIA NFKBIE NFKBIL1 NFU1 NGLY1 NIF3L1 NIP7 NIPA2 NIPSNAP1 NIT1 NKAIN1 NKIRAS2 NLE1 NLGN4X NMD3 NME6 NME7 NNT NOL8 NOLC1 NOP16 NOTCH1 NOTCH2 NOVA1 NOVA2 NOX4 NPAS3 NPC2 NPDC1 NPIPA1 NPM1 NPR3 NPRL2 NPY NQO1 NR1H2 NR2F2 NRAS NRDC NRDE2 NRTN NRXN2 NSD3 NSDHL NTF3 NUAK1 NUDC NUDT9 NUMA1 NUP133 NUP160 NUP205 NUP37 NUP42 NUP62 NUP88 NXF1 NXPH3 NYNRIN OASL OAT OGFR OGG1 OLA1 OLFML1 OLFML3 OLR1 OMG OPLAH OPN3 OPRL1 OPTN OR10H3 OR12D2 ORAI2 ORC1 ORC2 ORM1 ORMDL2 OS9 OSBPL1A OSBPL2 OSGIN1 OSGIN2 OXA1L OXTR P2RY1 P4HTM PA2G4 PACRG PACS1 PACSIN3 PAFAH1B1 PAFAH2 PAICS PAK1 PAK1IP1 PAK3 PALLD PANK2 PANX1 PAOX PAQR3 PARP12 PARP3 PARP6 PARP8 PARPBP PASK PAX8 PBK PBRM1 PCBD1 PCBP4 PCCB PCDHA9 PCDHB3 PCDHGA3 PCF11 PCGF3 PCK1 PCK2 PCLO PCMTD2 PCNP PCNX2 PCSK1 PCYT1B PCYT2 PDE1B PDE4A PDE7B PDE9A PDGFA PDGFD PDHX PDIA2 PDIA5 PDIA6 PDK2 PDLIM2 PDLIM7 PDXDC1 PDZD2 PDZD7 PEBP1 PECR PELI2 PEX10 PEX11A PEX19 PEX5L PFAS PFDN2 PFDN6 PFKFB1 PFKL PFKP PGAM1 PGAP4 PGGHG PGLS PGM1 PGM5 PGPEP1 PHACTR4 PHF1 PHF2 PHF20 PHF24 PHGDH PHKA1 PHKB PHKG1 PHKG2 PHLDA3 PHTF1 PI4K2A PI4KA PIDD1 PIGB PIGF PIGR PIK3C2B PIK3CA PIK3R3 PIK3R4 PIK3R5 PIP4K2B PIP5K1C PITPNA PITPNM1 PITX1 PKIA PLA2G15 PLA2G6 PLA2R1 PLAC8 PLAG1 PLAGL1 PLAGL2 PLBD1 PLCB3 PLCD1 PLCG1 PLCH2 PLD2 PLEC PLEK2 PLEKHA6 PLEKHB1 PLEKHB2 PLEKHJ1 PLEKHO1 PLGRKT PLN PLPP1 PLPPR1 PLPPR4 PLSCR1 PLVAP PLXNA2 PLXNB1 PLXNB3 PMAIP1 PMP2 PMPCA PMVK PNKP PNMA8A PNN PNOC PNP PNPO POLA2 POLD2 POLE2 POLI POLL POLR1C POLR2A POLR2D POLR2F POLR2G POLR3B POLR3D POLR3E POLR3K POMGNT1 POMP POT1 PPA1 PPARD PPAT PPBP PPFIA2 PPFIA3 PPIA PPIG PPM1A PPME1 PPP1CA PPP1CC PPP1R11 PPP1R13B PPP1R14B PPP1R37 PPP1R7 PPP1R8 PPP2CA PPP2R1A PPP2R2A PPP2R3A PPP2R5B PPP4R3A PPP6R3 PRAMEF10 PRC1 PRCC PRCP PRDX1 PRDX2 PRDX4 PRIM1 PRKAG1 PRKCG PRKCQ PRKCZ PRKDC PRKG1 PRKRIP1 PRKX PRMT1 PROCR PRORP PROX1 PRPF38B PRPF40A PRR14 PRR15L PRRX1 PRSS16 PSAP PSAT1 PSEN2 PSG2 PSIP1 PSMA4 PSMA5 PSMB3 PSMB9 PSMC1 PSMD10 PSMD11 PSMD12 PSMD14 PSMD2 PSMD9 PSME2 PSME3 PSMF1 PSMG2 PTAFR PTBP2 PTCD2 PTCH2 PTGER4 PTGFR PTK2B PTK7 PTOV1 PTP4A2 PTPA PTPN1 PTPN12 PTPN18 PTPN3 PTPN4 PTPRK PTPRN PTPRO PTPRT PTS PWP2 PXDC1 PXDN PXMP2 PYGM QPRT QSER1 R3HCC1L RAB11A RAB11FIP1 RAB11FIP2 RAB14 RAB15 RAB17 RAB1B RAB21 RAB23 RAB27A RAB2A RAB31 RAB32 RAB36 RAB3A RAB8B RABIF RACGAP1 RAD17 RAD51 RAD51C RAD52 RAD54B RAD54L RAD9A RAE1 RAMP2 RAMP3 RANBP9 RAP1GAP RAPGEF4 RAPGEF5 RARS1 RASA3 RASGRF1 RASL11B RASSF1 RASSF4 RBBP4 RBBP7 RBFOX1 RBM12B RBM14 RBM19 RBM23 RBM25 RBM41 RBM5 RBM6 RBMX2 RBP4 RCBTB2 RCC1L RCHY1 RCN1 RCN2 RCOR1 REPIN1 RERE RETREG2 RETREG3 REV3L RFC4 RFC5 RFK RFNG RFX3 RFXAP RGL2 RGN RGP1 RGS12 RGS20 RGS3 RGS4 RGS7 RHOBTB2 RHOC RHOF RIC3 RIC8B RIN2 RIPK1 RIPK2 RIT2 RLIG1 RMDN3 RNASEH1 RND1 RNF122 RNF14 RNF170 RNF19A RNF208 RNF41 ROBO3 ROGDI ROR2 RPA2 RPA3 RPA4 RPH3AL RPIA RPL14 RPL15 RPL23A RPL27 RPL31 RPL36 RPL37A RPL39L RPL5 RPL6 RPL7A RPLP1 RPN1 RPP30 RPP38 RPP40 RPRM RPS2 RPS23 RPS27A RPS27L RPS29 RPS3 RPS3A RPS6KA6 RPS6KB1 RPSA RRP15 RRP1B RRP8 RRS1 RSAD2 RSRC2 RTN3 RTRAF RUFY1 RUVBL1 RXRA RXYLT1 RYR2 S100A13 S100A14 S1PR1 SAC3D1 SACK1E SACM1L SACS SALL2 SAMD4B SATB1 SAXO6 SAYSD1 SC5D SCAF8 SCAMP2 SCAMP5 SCAP SCARF1 SCCPDH SCN3A SCN7A SCNN1D SCP2 SCPEP1 SDF2L1 SDHB SEC11A SEC13 SEC14L1 SEC23A SEC61A1 SEC61G SEH1L SEMA3A SEMA3C SEMA3G SEMA4D SENP3 SEPHS2 SERINC5 SERPINB7 SERPINB8 SERPINF1 SERTAD3 SETD1A SETD3 SETD5 SETD6 SF3B3 SFPQ SGCB SGCG SGSM2 SH2B1 SH2B3 SH2D2A SH2D3A SH3BP2 SH3BP4 SH3GLB1 SH3TC2 SH3YL1 SHC1 SHFL SHLD2 SHMT2 SHOC2 SHQ1 SIGLEC9 SIL1 SIPA1L1 SIRT1 SIRT3 SIRT4 SIRT6 SIVA1 SKP1 SLAMF8 SLC10A3 SLC11A1 SLC11A2 SLC15A1 SLC15A3 SLC19A1 SLC1A3 SLC1A4 SLC20A1 SLC22A5 SLC23A2 SLC24A1 SLC24A2 SLC25A10 SLC25A14 SLC25A15 SLC25A22 SLC25A38 SLC26A4 SLC27A2 SLC27A6 SLC28A3 SLC2A3 SLC2A4RG SLC30A1 SLC33A1 SLC34A2 SLC35A1 SLC35B1 SLC35E2B SLC37A4 SLC38A10 SLC38A2 SLC39A1 SLC43A3 SLC44A4 SLC49A3 SLC4A3 SLC50A1 SLC52A2 SLC61A1 SLC6A11 SLC6A12 SLC6A15 SLC7A8 SLC8A2 SLC9A2 SLC9A7 SLCO4A1 SLF2 SLIRP SLTM SMAD3 SMAD6 SMARCB1 SMARCC1 SMARCD2 SMARCD3 SMC4 SMPDL3B SMU1 SMURF2 SMYD2 SMYD3 SNAI1 SNAI2 SNAP25 SNAP29 SNAP91 SNAPC1 SNAPC5 SNCB SNCG SND1 SNRK SNRNP200 SNRNP40 SNRPD1 SNRPD3 SNRPE SNRPF SNRPN SNTA1 SNU13 SNX10 SNX11 SNX17 SNX24 SOAT1 SOCS2 SOCS7 SORD SOSTDC1 SOX13 SOX17 SOX2 SOX21 SOX3 SOX4 SP100 SPAG4 SPAG9 SPARC SPATA2 SPATA20 SPATA7 SPATS2L SPC25 SPDL1 SPG21 SPHK1 SPOCK2 SPP1 SPRING1 SPRY1 SPSB1 SPTBN5 SPTLC2 SQOR SREK1 SREK1IP1 SRGAP3 SRI SRP9 SRPK1 SRPRB SRSF3 SRSF7 SS18 SS18L2 SSBP1 SSBP2 SSR1 SSRP1 SSX7 ST3GAL5 ST6GALNAC2 ST7 ST8SIA3 ST8SIA5 STAMBP STARD5 STAU2 STC1 STC2 STEAP1 STIL STIMATE STK10 STK25 STK38L STK39 STMN1 STOM STRAP STRN3 STX4 STXBP1 STXBP3 STYK1 SULF1 SULT1A2 SUMO3 SUN1 SUPT16H SUPT3H SUPT6H SUSD4 SUV39H1 SUZ12 SYF2 SYK SYN1 SYNCRIP SYNE1 SYNE2 SYNGR2 SYNJ1 SYNRG SYP SYPL1 SYT5 TAC1 TACC3 TADA3 TAF13 TAF1A TAF4B TAF5L TAF6L TAF7 TAF9 TAGLN TAS2R16 TASOR TATDN2 TBC1D31 TBC1D4 TBCB TBL1X TBPL1 TBR1 TBX1 TBX21 TBX3 TBX5 TBXA2R TBXAS1 TCEAL4 TCF12 TCF21 TCN1 TCN2 TCP11L1 TCTN1 TDP1 TDRD7 TEAD3 TECPR2 TECR TEF TEFM TENM4 TENT5A TERF1 TEX264 TF TFB2M TFF3 TGFA TGIF1 TGOLN2 TGS1 THAP1 THAP4 THAP7 THBS3 THNSL2 THOC7 THRA THSD7A THTPA THY1 TIAL1 TIMELESS TIMM13 TIMM17A TIMM17B TIMM22 TIMM44 TIMP2 TIMP4 TIPARP TIPIN TLCD3A TLN2 TLR3 TLR4 TLR8 TM2D1 TMA16 TMBIM1 TMCC2 TMCO1 TMCO6 TMED1 TMED10 TMED2 TMED3 TMEM109 TMEM120B TMEM140 TMEM14A TMEM151B TMEM158 TMEM177 TMEM184B TMEM185B TMEM243 TMEM258 TMEM259 TMEM33 TMEM39B TMEM50A TMEM59 TMEM94 TMEM9B TMF1 TMLHE TMPO TMX1 TMX4 TNFAIP1 TNFRSF17 TNFSF10 TNFSF12 TNFSF14 TNFSF8 TNIP1 TNN TNNI3 TNNI3K TNPO3 TNS1 TNS3 TOB2 TOMM22 TOMM34 TOP2A TOP3B TOR1AIP1 TOR3A TP53I3 TP63 TP73 TPST2 TPX2 TRA2B TRAP1 TRAPPC13 TRAPPC6A TREM1 TRHDE TRIB1 TRIB3 TRIM13 TRIM22 TRIM25 TRIM27 TRIM28 TRIM32 TRIM33 TRIM36 TRIM44 TRIM46 TRIP12 TRMT1L TRMT61B TRMU TRNAU1AP TRPC1 TRPC6 TRPV4 TRRAP TSC1 TSC2 TSC22D3 TSEN34 TSG101 TSGA10 TSHZ2 TSKS TSKU TSLIG3A TSNAX TSPAN13 TSPAN3 TSPAN4 TSPAN6 TSPAN8 TSPO TSPYL1 TSR1 TSSC4 TTC1 TTI2 TTLL1 TTLL7 TUBA4A TUBGCP2 TUFM TUSC2 TWF1 TWF2 TXLNG TXNDC15 TXNL4A TXNL4B TXNRD1 TYRO3 U2AF1 UBA5 UBA52 UBAP1 UBE2C UBE2D1 UBE2E1 UBE2G1 UBE2G2 UBE2J1 UBE2L6 UBE2S UBE3B UBFD1 UBL4A UBQLN2 UBR2 UBR4 UBR7 UBXN2B UEVLD UGCG UGDH ULK1 UNC93B1 UPF1 UPF2 UPK1A UQCC1 URB1 URB2 URM1 UROS USB1 USO1 USP1 USP12 USP13 USP21 USP25 USP27X USP34 USP36 USP47 USP49 USP9X UTP14A UTP25 UVRAG VAC14 VAPA VAPB VARS1 VAT1 VAV3 VCP VEGFB VEZF1 VGLL4 VNN1 VOPP1 VPS37B VPS4B VRK1 VSIG10 VTI1B VWA5A WAS WASL WBP11 WBP4 WDR1 WDR12 WDR13 WDR43 WDR44 WDR46 WDR48 WDR62 WDR70 WDR77 WDR82 WDTC1 WFS1 WHR1 WIPI1 WNT6 WRN XBP1 XCL1 XDH XPO1 XPO4 XPO7 XYLT2 YEATS2 YJU2 YLPM1 YRDC YTHDC2 YTHDF1 YTHDF2 YY1 ZBED4 ZBED8 ZBTB10 ZBTB16 ZBTB35 ZBTB39 ZBTB40 ZBTB44 ZC2HC1C ZC3H12A ZC3H4 ZCCHC8 ZDHHC17 ZDHHC7 ZER1 ZFP2 ZFP69B ZFPL1 ZFPM2 ZFR2 ZFTRAF1 ZFX ZFYVE26 ZKSCAN3 ZKSCAN7 ZMPSTE24 ZMYM2 ZMYND11 ZNF106 ZNF112 ZNF136 ZNF14 ZNF143 ZNF154 ZNF16 ZNF180 ZNF195 ZNF212 ZNF226 ZNF227 ZNF235 ZNF239 ZNF250 ZNF253 ZNF266 ZNF318 ZNF337 ZNF343 ZNF35 ZNF384 ZNF391 ZNF408 ZNF415 ZNF444 ZNF460 ZNF467 ZNF544 ZNF550 ZNF557 ZNF606 ZNF609 ZNF623 ZNF688 ZNF710 ZNF74 ZNF75D ZNF768 ZNF770 ZNF84 ZNHIT2 ZNHIT3 ZNHIT6 ZNRD2 ZSCAN16 ZSCAN31 ZSCAN9 ZSWIM1 ZWILCH ZZEF1
